Paper: PMC8997356
Source: Rummagene, which extracts columns of genes from supplementary tables. Genes are given as human symbols even where the study used another organism, and not in the table's order.

Column: supp_gr.275465.121_Supplemental_Table_S6.xlsx-Sheet_1-Unnamed_4
Caption: Supplemental Material
Genes (308): AARS2, ABCD4, ABI2, ACAD10, ACER2, ACRBP, ADAM8, ADAMTS19, ADNP2, AGTR2, AMZ1, ANAPC4, ANKDD1B, ANKRD10, ANO2, ANO6, APOBEC4, ASB1, ASB13, ATF7IP, ATP6V0E1, B3GALNT1, B3GLCT, BCL7A, BEST1, BMAL2, BNC2, BRAT1, BRF1, BUB1B, CABCOCO1, CAMK2D, CAPN14, CARD19, CARF, CARS2, CCDC14, CCDC180, CCNC, CCNE1, CCNG2, CD3E, CD86, CDCP2, CDH18, CDV3, CENPE, CENPK, CEP350, CFAP221, CFLAR, CHST12, CLDN34, CLNS1A, CLTA, CMTR2, COL28A1, COLEC11, COPB1, CORO2B, CRADD, CROT, CTBP1, CYSLTR1, DCAF13, DDX25, DGKB, DGKD, DHCR7, DIP2A, DLG2, DNAAF11, DNAAF4, DNAJB14, DNAJC18, DNM3, DPH2, DRAM2, DYNC2LI1, DYTN, DZANK1, ECD, ECHDC1, ECT2, EDEM1, EEF2, ELMOD2, EML6, ENOX1, EPS8, ERCC4, ESYT3, F10, FAM149A, FAM168A, FAM53B, FAM81A, FBXL4, FRMPD2, FUT8, FYN, GABPB1, GAL3ST2, GALT, GBE1, GIMD1, GLDC, GLE1, GLOD4, GLYCTK, GNG2, GPR132, GRAMD4, GSDMA, GUK1, HAPLN1, HNRNPAB, HOOK3, HSF4, HTR1D, IFT56, IL18R1, ING2, INO80, INO80C, INTS12, IPCEF1, IPO5, IQUB, ITIH5, IVD, KCNJ6, KCTD8, KDM4C, KIF26B, KL, LAMTOR3, LATS1, LITAF, LMLN, LRFN2, LRRC18, LRRC28, LRRC38, LY96, LYPD1, MAB21L3, MAN1B1, MAPKAPK5, MATK, MELK, METTL18, METTL8, MGARP, MRPL57, MRTFB, MSANTD2, MTDH, MTERF2, MTG1, NDE1, NDUFA8, NDUFAF6, NDUFS6, NEB, NEK10, NFXL1, NINJ1, NKIRAS1, NME5, NOM1, NPBWR1, NR2C1, NRXN3, NSUN2, NTPCR, OCIAD2, ODF1, OFD1, OLAH, OSTN, OTC, OTOF, PANX2, PCCA, PDE1C, PDP2, PDPN, PHF20, PHYHIPL, PHYKPL, PIAS2, PIBF1, PIGF, PIGG, PIP5K1B, PITPNM3, PJA2, PKDCC, PKP1, PLEKHA5, PLEKHD1, PLK4, PMPCB, PNISR, POC1A, POFUT3, POLN, PPP2R3A, PPP4R1, PPP4R2, PRLR, PRR14L, PSMC6, PSMG1, PSTPIP2, PTER, PTPDC1, RAB28, RAB43, RARS2, RBFA, RBM17, RCL1, RECQL, RETREG1, REXO2, REXO5, RFFL, RFK, RHOBTB3, RIBC2, RIMS1, RLBP1, RNF20, RPL37A, RPL3L, RPN2, RTEL1, RUBCNL, RWDD2B, SARAF, SCN5A, SDR42E1, SEC23IP, SERAC1, SETX, SLC13A1, SLC16A3, SLC22A15, SLC25A13, SLC35H1, SLC6A20, SMIM11, SMPX, SNTG2, SPRED1, ST3GAL6, ST6GALNAC1, ST7L, STAU2, STS, TBCE, TCEANC, TDRD12, THNSL2, TINAG, TMCO6, TMEM161B, TMEM178B, TMEM200A, TMEM40, TMEM74, TMTC4, TNFRSF18, TNFRSF1A, TNFRSF6B, TOX3, TRA2B, TRAPPC12, TRPM8, TSC1, TTC27, TTLL11, TUBGCP3, TUBGCP5, UBQLN1, UCHL5, UROS, USP19, UST, VGLL1, VPS37C, VTI1B, WDR4, WFDC1, WRAP73, WWP1, XKR5, XPNPEP1, XRCC5, YEATS2, ZBTB21, ZBTB33, ZC3H12D, ZDHHC2, ZDHHC21, ZNF438
